Source: Rummagene, which extracts columns of genes from supplementary tables. Genes are given as human symbols even where the study used another organism, and not in the table's order.

Genes (51): ABCB1, ADORA2A, ADRB2, AKR1B1, ALDH2, ALOX15, ALOX5, CCR4, CEBPB, COMT, CREB1, CXCR1, CYP1A1, CYP2C19, CYP2C9, CYP3A4, DNMT1, DRD2, DRD3, DRD4, EGFR, ESR1, F2, F3, HDAC1, HSP90AA1, HTR2A, JUN, KDR, MAOA, MAPK14, MMP1, MMP2, MMP3, MMP9, MPO, NFE2L2, NFKB1, NOS2, NR3C1, PDE3B, PLA2G2A, PPARG, PTGS1, PTGS2, PTPN11, STAT1, STAT3, TERT, TLR2, TRPV1
Column: Table_4.XLSX-Table_S4-node1
Caption: represented proteins and 205 edges represented the interactions between the proteins (Figure 3A and **Supplementary Table 4**)  Click here for additional data file

Genes (53): ALDH2, ALOX5, COMT, CREB1, CXCR1, CYP1A1, CYP2C19, CYP2C9, CYP3A4, DRD2, DRD3, DRD4, EGFR, EPHX1, ESR1, F2, F3, HDAC1, HSP90AA1, HTR2A, JUN, KDR, LTB4R, MAOA, MAPK14, MMP1, MMP2, MMP3, MMP9, MPO, NFE2L2, NFKB1, NOS2, NR3C1, PARP1, PIK3CG, PLA2G2A, PPARG, PTGS1, PTGS2, PTPN11, SLC6A2, SLC6A4, STAT1, STAT3, STS, TERT, TLR2, TLR9, TRPA1, TTR, VEGFA, XPO1
Column: Table_4.XLSX-Table_S4-node2
Caption: represented proteins and 205 edges represented the interactions between the proteins (Figure 3A and **Supplementary Table 4**)  Click here for additional data file

Genes (72): ABCB1, ABCC1, ADORA2A, ADRB2, AKR1B1, ALDH2, ALOX15, ALOX5, CA2, CCR4, CEBPB, COMT, CREB1, CXCR1, CYP1A1, CYP2C19, CYP2C9, CYP3A4, DNMT1, DPP4, DRD2, DRD3, DRD4, EGFR, EPHX1, ESR1, F2, F3, HDAC1, HSP90AA1, HTR2A, JUN, KDR, LTB4R, MAOA, MAPK14, MMP1, MMP12, MMP2, MMP3, MMP9, MPO, MYLK, NFE2L2, NFKB1, NOS2, NR3C1, PARP1, PDE3B, PDE4D, PIK3CG, PLA2G2A, PPARG, PTGS1, PTGS2, PTPN11, SERPINA6, SLC22A3, SLC6A2, SLC6A4, STAT1, STAT3, STS, TERT, TLR2, TLR9, TRPA1, TRPV1, TTR, VEGFA, XDH, XPO1
Column: Table_3.XLSX-Sheet1-Intersecting_targets
Caption: identified as the key targets for studying the anti-asthmatic activity of the MGMD compounds (**Supplementary Table 3**)  Click here for additional data file

Genes (999): ABCA12, ABCB1, ABCC1, ACE, ACP1, ACTA2, ACVRL1, ADA, ADAM33, ADAM8, ADAMTSL1, ADCY10, ADCY2, ADCY3, ADCY9, ADCYAP1, ADCYAP1R1, ADIPOQ, ADM, ADORA1, ADORA2A, ADORA2B, ADORA3, ADRA1A, ADRA1B, ADRA2A, ADRA2B, ADRB1, ADRB2, ADRB3, AFF4, AGER, AGPS, AGTR1, AICDA, AKR1B1, ALB, ALDH2, ALDH3A2, ALMS1, ALOX12B, ALOX15, ALOX5, ALOX5AP, ALOXE3, AMBP, ANGPT1, ANGPT2, ANXA1, ANXA2, ANXA5, AOAH, AOC1, APEX1, APOA1, APOH, AQP3, AQP4, AREG, ARG1, ARG2, ARL6, ARRB2, ARVCF, ATF6, ATG5, ATP12A, ATP4A, ATP7A, ATXN2, BBIP1, BBS1, BBS10, BBS2, BBS4, BBS9, BCL11B, BCL2, BDNF, BGLAP, BMP4, BMP6, BPI, BRCA2, BST2, BTNL2, C19orf12, C3, C3AR1, C4A, C5, C5AR1, CA2, CABIN1, CALCA, CALCOCO2, CALR, CAMP, CANX, CARD11, CARMIL2, CASP1, CASP14, CASP3, CASP8, CASR, CAT, CAV1, CBL, CCDC28B, CCDC39, CCDC40, CCK, CCL1, CCL11, CCL13, CCL17, CCL18, CCL2, CCL20, CCL22, CCL24, CCL26, CCL27, CCL3, CCL4, CCL5, CCL7, CCN2, CCND1, CCNO, CCR2, CCR3, CCR4, CCR5, CCR6, CCR7, CCR8, CD14, CD19, CD1D, CD2, CD209, CD27, CD274, CD28, CD36, CD4, CD40, CD40LG, CD44, CD63, CD69, CD79A, CD80, CD83, CD86, CD8A, CDH1, CDH17, CDHR3, CDON, CDSN, CEBPB, CEP89, CFAP221, CFAP298, CFAP300, CFTR, CHAT, CHD6, CHD7, CHGA, CHI3L1, CHIA, CHIC2, CHIT1, CHKB, CHRM1, CHRM2, CHRM3, CHUK, CLC, CLCA1, CLCA4, CLCN3, CLEC16A, CLEC1A, CLEC7A, CLIC2, CMA1, CNTLN, COL1A1, COL1A2, COL26A1, COL2A1, COL5A1, COL5A2, COL6A5, COMT, COTL1, COX4I2, COX5A, CP, CPA3, CPN1, CPS1, CPSF4, CRB1, CREB1, CREBBP, CREM, CRH, CRHR1, CRHR2, CRIPTO, CRLF2, CRP, CSF1, CSF2, CSF3, CSN1S1, CSN3, CSTA, CTCF, CTLA4, CTNNA3, CTNNB1, CTRL, CTSE, CTSG, CX3CL1, CX3CR1, CXCL1, CXCL10, CXCL12, CXCL14, CXCL5, CXCL8, CXCL9, CXCR1, CXCR2, CXCR3, CXCR4, CYBA, CYBB, CYFIP2, CYLD, CYP1A1, CYP2C19, CYP2C9, CYP2E1, CYP2R1, CYP3A4, CYP3A5, CYP4F22, CYSLTR1, CYSLTR2, DCD, DCTN4, DDX39B, DDX41, DEFB1, DEFB103B, DEFB4A, DENND1B, DGCR2, DGCR6, DGCR6L, DGCR8, DISP1, DLL1, DNAAF1, DNAAF11, DNAAF19, DNAAF2, DNAAF3, DNAAF4, DNAAF5, DNAAF6, DNAH1, DNAH11, DNAH5, DNAH7, DNAH8, DNAH9, DNAI1, DNAI2, DNAJB13, DNAJC3, DNAL1, DNMT1, DNTT, DOCK8, DPP10, DPP4, DRC1, DRC2, DRC4, DRD2, DRD3, DRD4, DSC1, DSG1, DUSP1, EDIL3, EDN1, EDNRA, EGF, EGFR, EIF2AK2, EIF2S1, EIF4E, ELANE, ELN, ELOVL4, EMSY, ENO2, ENPP3, EPHX1, EPRS1, EPX, ERBB2, ERBB4, ERCC2, ERCC3, ESR1, ESS2, EZR, F2, F2R, F2RL1, F2RL3, F3, F8, FADS2, FAS, FASLG, FBN1, FBN2, FCER1A, FCER1G, FCER2, FCGR1A, FCGR2A, FCGR3A, FEN1, FGA, FGF2, FGF8, FGFBP2, FGFR1, FIP1L1, FKBP5, FLG, FLNC, FLT1, FMR1, FN1, FOXH1, FOXJ1, FOXP3, FPR2, FURIN, G6PD, GABBR1, GAL, GAPDH, GAS1, GAS2L2, GAST, GATA3, GBA1, GC, GCG, GCH1, GFAP, GGT1, GHITM, GHRL, GLCCI1, GLI2, GNB3, GNE, GNRH1, GP1BA, GP1BB, GP6, GP9, GPR12, GPT, GRHL2, GRK5, GRP, GSDMA, GSDMB, GSR, GSTA1, GSTM1, GSTO2, GSTP1, GSTT1, GTF2E2, GTF2H4, GTF2H5, GZMA, GZMB, H2AC18, H2AX, HAVCR1, HAVCR2, HBG2, HDAC1, HDAC2, HDAC9, HDC, HERC5, HIRA, HLA-A, HLA-B, HLA-C, HLA-DMA, HLA-DOA, HLA-DPA1, HLA-DPB1, HLA-DQA1, HLA-DQA2, HLA-DQB1, HLA-DRA, HLA-DRB1, HLA-G, HLX, HMGB1, HMOX1, HNMT, HP, HPGDS, HRH1, HRH2, HRH4, HRNR, HSD11B2, HSP90AA1, HSPG2, HTR2A, HTR3A, HYDIN, ICAM1, ICAM3, ICOS, ICOSLG, IDO1, IDS, IFIH1, IFITM1, IFITM2, IFITM3, IFNA1, IFNA2, IFNB1, IFNG, IFNGR1, IFNGR2, IFNL1, IFNL3, IFRD1, IGFBP3, IK, IKZF3, IL10, IL10RA, IL11, IL12A, IL12B, IL12RB1, IL12RB2, IL13, IL13RA1, IL13RA2, IL15, IL16, IL17A, IL17D, IL17F, IL17RB, IL18, IL18BP, IL18R1, IL1A, IL1B, IL1R1, IL1RN, IL2, IL20, IL21, IL21R, IL22, IL23A, IL25, IL2RA, IL2RB, IL3, IL31, IL33, IL33R, IL37, IL4, IL4R, IL5, IL5RA, IL6, IL6R, IL6ST, IL7, IL7R, IL9, IL9R, INS, IRAK3, IRF1, IRF3, IRF4, IRF7, ISG15, ITGA2, ITGA4, ITGAE, ITGAL, ITGAM, ITGAX, ITGB1, ITGB2, ITGB3, ITK, ITLN1, IVL, IVNS1ABP, JAK2, JMJD1C, JUN, KCNJ11, KCNQ1, KDR, KIF3A, KIF7, KIT, KITLG, KLK14, KLK3, KLK4, KLK5, KLK6, KLK7, KNG1, KPNA3, KPNA5, KPNB1, KRT1, KRT10, KRT13, KRT14, KRT18, KRT19, LALBA, LAT, LBR, LCN2, LEP, LEPR, LGALS3, LIFR, LIG4, LMX1B, LORICRIN, LPO, LRBA, LRP1, LRRC32, LRRC56, LTA, LTA4H, LTB4R, LTBP1, LTC4S, LTF, LYN, LZTFL1, MAOA, MAPK1, MAPK14, MAPK3, MAPK8, MAVS, MB, MBL2, MBP, MCIDAS, MDC1, MICA, MIF, MLN, MLX, MME, MMP1, MMP10, MMP12, MMP2, MMP21, MMP3, MMP8, MMP9, MMRN1, MORC3, MPLKIP, MPO, MPZ, MS4A2, MSR1, MTHFR, MTOR, MUC2, MUC4, MUC5AC, MUC5B, MUC6, MUC7, MX1, MX2, MYB, MYD88, MYH11, MYH9, MYLK, NACA, NAT2, NDFIP1, NEK9, NELFCD, NETO1, NEU1, NFE2L2, NFKB1, NFKB2, NFKBIA, NFKBIL1, NGF, NGFR, NIPAL4, NKX2-1, NLRP3, NLRX1, NME8, NOD1, NOD2, NODAL, NOS1, NOS2, NOS3, NPPA, NPPB, NPS, NPSR1, NPTN, NPY, NQO1, NR3C1, NSD1, NSUN2, NTF3, NTF4, NTRK1, NTRK3, NTS, NUP98, NXF1, ODAD1, ODAD2, ODAD3, ODAD4, OFD1, OPRL1, OPRM1, ORMDL2, ORMDL3, OXA1L, P2RX7, P2RY12, P2RY2, PABPN1, PACRG, PAF1, PAFAH1B1, PARP1, PBX2, PCDH1, PCNA, PDC, PDCD1, PDCL, PDE3B, PDE4A, PDE4B, PDE4D, PDGFB, PDGFRA, PDGFRB, PEDS1, PEPD, PEX14, PEX5, PF4, PGM3, PHB1, PHF11, PHYH, PI3, PIK3C2A, PIK3CD, PIK3CG, PITX2, PLA2G10, PLA2G2A, PLA2G4A, PLA2G7, PLA2R1, PLAU, PLAUR, PLCG2, PMCH, PML, POMC, PON1, POSTN, POU2F1, PPARG, PPBP, PPL, PPP2CA, PRG2, PRKAA2, PRKCA, PRKCQ, PRKCZ, PRKD1, PRKG1, PRL, PRODH, PRTN3, PSIP1, PSMB8, PSMD3, PSORS1C1, PTCH1, PTER, PTGDR, PTGDR2, PTGDS, PTGER2, PTGER3, PTGER4, PTGIR, PTGS1, PTGS2, PTK7, PTPN11, PTPN22, PTPRC, PTPRD, PTX3, PYHIN1, PYY, RAB39B, RAC1, RAC2, RAD50, RANBP2, RANBP6, RAPGEF3, RARA, RASGRP4, RBM17, RECK, REL, RETN, RGS2, RIGI, RNASE2, RNASE3, RNF113A, ROM1, RORA, RPGR, RPS27A, RREB1, RRP1B, RSAD2, RSPH1, RSPH3, RSPH4A, RSPH9, RTEL1, RTRAF, RUNX1, RUNX3, RYR2, S100A7, S100A8, S100A9, SCGB1A1, SCGB3A2, SCN4A, SCNN1A, SCP2, SDHB, SDHD, SEC24C, SELE, SELL, SELP, SELPLG, SERPINA1, SERPINA3, SERPINA6, SERPINB1, SERPINB2, SERPINB4, SERPINE1, SERPINE2, SFTPA1, SFTPA2, SFTPB, SFTPC, SFTPD, SHH, SIGLEC5, SIGLEC8, SIK3, SIX3, SLC11A1, SLC18A2, SLC22A2, SLC22A3, SLC22A4, SLC22A5, SLC24A2, SLC25A46, SLC25A6, SLC26A2, SLC26A4, SLC2A10, SLC6A11, SLC6A2, SLC6A4, SLC7A2, SLC9A1, SLPI, SMAD2, SMAD3, SMAD4, SMAD6, SMPD1, SMU1, SNCA, SOCS1, SOCS2, SOCS3, SOD1, SOD2, SP1, SPAG1, SPEF2, SPINK5, SPINK9, SPN, SPP1, SPRR2B, SRC, SST, STAT1, STAT3, STAT4, STAT5A, STAT5B, STAT6, STAU1, STK36, STS, STX1A, STXBP1, SUFU, SULT1A3, SYK, TAC1, TACR1, TACR2, TALDO1, TAP1, TARS1, TBCK, TBX1, TBX21, TBXA2R, TBXT, TERT, TET2, TF, TFAP2A, TG, TGFA, TGFB1, TGFB2, TGFB3, TGFBR1, TGFBR2, TGFBR3, TGIF1, TGM1, TGM2, TGM3, TGM5, THBD, THPO, TIMD4, TIMP1, TIMP3, TLE4, TLR1, TLR10, TLR2, TLR3, TLR4, TLR5, TLR6, TLR7, TLR8, TLR9, TMEM132D, TMEM67, TMEM79, TMPO, TMPRSS2, TNC, TNF, TNFAIP3, TNFRSF10A, TNFRSF10B, TNFRSF18, TNFRSF1A, TNFRSF1B, TNFRSF4, TNFRSF8, TNFSF10, TNFSF13B, TNFSF4, TNIP1, TNNT1, TNXB, TP53, TPMT, TPSAB1, TPSB2, TPSD1, TPT1, TRAF3, TRAIP, TREX1, TRIM25, TRPA1, TRPV1, TSLP, TTC17, TTLL1, TTR, TXK, TXN, UBC, UFD1, USB1, USP7, VCAM1, VDAC1, VDR, VEGFA, VIP, VPS51, VTN, VWF, WAC, WAS, WDR19, WDR36, XDH, XPO1, XRCC1, XRCC4, ZBTB10, ZIC2, ZMYND10, ZPBP2
Column: Table_2.XLSX-Disease_Targets-Disease_Targets
Caption: multi-source databases and a final list of 1,070 disease-related targets obtained after eliminating duplicates (**Supplementary Table 2**)  Click here for additional data file

Genes (982): ABCA12, ABCB1, ABCC1, ACE, ACP1, ACTA2, ACVRL1, ADA, ADAM33, ADAM8, ADAMTSL1, ADCY10, ADCY3, ADCY9, ADCYAP1, ADCYAP1R1, ADIPOQ, ADM, ADORA1, ADORA2A, ADORA2B, ADORA3, ADRA1A, ADRA1B, ADRA2A, ADRA2B, ADRB1, ADRB2, ADRB3, AFF4, AGER, AGPS, AGTR1, AICDA, AKR1B1, ALB, ALDH2, ALDH3A2, ALMS1, ALOX12B, ALOX15, ALOX5, ALOX5AP, ALOXE3, AMBP, ANGPT1, ANGPT2, ANXA1, ANXA2, ANXA5, AOAH, AOC1, APEX1, APOA1, APOH, AQP3, AQP4, AREG, ARG1, ARG2, ARL6, ARRB2, ARVCF, ATF6, ATG5, ATP12A, ATP4A, ATP7A, ATXN2, BBIP1, BBS1, BBS10, BBS2, BBS4, BBS9, BCL11B, BCL2, BDNF, BGLAP, BMP4, BMP6, BPI, BRCA2, BST2, BTNL2, C19orf12, C3, C3AR1, C4A, C5, C5AR1, CA2, CABIN1, CALCA, CALCOCO2, CALR, CAMP, CANX, CARD11, CARMIL2, CASP1, CASP14, CASP3, CASP8, CASR, CAT, CAV1, CBL, CCDC28B, CCDC39, CCDC40, CCK, CCL1, CCL11, CCL13, CCL17, CCL18, CCL2, CCL20, CCL22, CCL24, CCL26, CCL27, CCL3, CCL4, CCL5, CCL7, CCN2, CCND1, CCNO, CCR2, CCR3, CCR4, CCR5, CCR6, CCR7, CCR8, CD14, CD19, CD1D, CD2, CD209, CD27, CD274, CD28, CD36, CD4, CD40, CD40LG, CD44, CD63, CD69, CD79A, CD80, CD83, CD86, CD8A, CDH1, CDHR3, CDON, CDSN, CEBPB, CEP89, CFAP221, CFAP298, CFAP300, CFTR, CHAT, CHD6, CHD7, CHGA, CHI3L1, CHIA, CHIC2, CHIT1, CHKB, CHRM1, CHRM2, CHRM3, CHUK, CLC, CLCA1, CLCA4, CLCN3, CLEC16A, CLEC1A, CLEC7A, CLIC2, CMA1, CNTLN, COL1A1, COL1A2, COL26A1, COL2A1, COL5A1, COL5A2, COL6A5, COMT, COTL1, COX4I2, COX5A, CP, CPA3, CPN1, CPS1, CPSF4, CRB1, CREB1, CREBBP, CREM, CRH, CRHR1, CRHR2, CRIPTO, CRLF2, CRP, CSF1, CSF2, CSF3, CSN1S1, CSN3, CSTA, CTCF, CTLA4, CTNNA3, CTNNB1, CTRL, CTSE, CTSG, CX3CL1, CX3CR1, CXCL1, CXCL10, CXCL12, CXCL5, CXCL8, CXCL9, CXCR1, CXCR2, CXCR3, CXCR4, CYBA, CYBB, CYFIP2, CYLD, CYP1A1, CYP2C19, CYP2C9, CYP2R1, CYP3A4, CYP3A5, CYP4F22, CYSLTR1, CYSLTR2, DCD, DCTN4, DDX39B, DDX41, DEFB1, DEFB103B, DEFB4A, DENND1B, DGCR2, DGCR6, DGCR6L, DGCR8, DISP1, DLL1, DNAAF1, DNAAF11, DNAAF19, DNAAF2, DNAAF3, DNAAF4, DNAAF5, DNAAF6, DNAH1, DNAH11, DNAH5, DNAH7, DNAH8, DNAH9, DNAI1, DNAI2, DNAJB13, DNAJC3, DNAL1, DNTT, DOCK8, DPP10, DPP4, DRC1, DRC2, DRC4, DRD2, DRD3, DRD4, DSC1, DSG1, DUSP1, EDIL3, EDN1, EDNRA, EGF, EGFR, EIF2AK2, EIF2S1, EIF4E, ELANE, ELN, ELOVL4, EMSY, ENO2, ENPP3, EPHX1, EPRS1, EPX, ERBB2, ERBB4, ERCC2, ERCC3, ESR1, ESS2, EZR, F2, F2R, F2RL1, F2RL3, F3, F8, FADS2, FAS, FASLG, FBN1, FBN2, FCER1A, FCER1G, FCER2, FCGR1A, FCGR2A, FCGR3A, FEN1, FGA, FGF2, FGF8, FGFBP2, FGFR1, FIP1L1, FKBP5, FLG, FLNC, FLT1, FMR1, FN1, FOXH1, FOXJ1, FOXP3, FPR2, FURIN, G6PD, GABBR1, GAL, GAPDH, GAS1, GAS2L2, GAST, GATA3, GBA1, GC, GCG, GCH1, GFAP, GGT1, GHITM, GHRL, GLCCI1, GLI2, GNB3, GNE, GNRH1, GP1BA, GP1BB, GP6, GP9, GPR12, GPT, GRHL2, GRK5, GRP, GSDMA, GSDMB, GSR, GSTA1, GSTM1, GSTO2, GSTP1, GSTT1, GTF2E2, GTF2H4, GTF2H5, GZMA, GZMB, H2AC18, H2AX, HAVCR1, HAVCR2, HBG2, HDAC1, HDAC2, HDAC9, HDC, HERC5, HIRA, HLA-A, HLA-B, HLA-C, HLA-DMA, HLA-DOA, HLA-DPA1, HLA-DPB1, HLA-DQA1, HLA-DQA2, HLA-DQB1, HLA-DRA, HLA-DRB1, HLA-G, HLX, HMGB1, HMOX1, HNMT, HP, HPGDS, HRH1, HRH2, HRH4, HRNR, HSP90AA1, HSPG2, HTR2A, HTR3A, HYDIN, ICAM1, ICAM3, ICOS, ICOSLG, IDO1, IDS, IFIH1, IFITM1, IFITM2, IFITM3, IFNA1, IFNA2, IFNB1, IFNG, IFNGR1, IFNGR2, IFNL1, IFRD1, IGFBP3, IK, IKZF3, IL10, IL10RA, IL11, IL12A, IL12B, IL12RB1, IL12RB2, IL13, IL13RA1, IL13RA2, IL15, IL16, IL17A, IL17D, IL17F, IL17RB, IL18, IL18BP, IL18R1, IL1A, IL1B, IL1R1, IL1RN, IL2, IL20, IL21, IL21R, IL22, IL23A, IL25, IL2RA, IL2RB, IL3, IL31, IL33, IL33R, IL37, IL4, IL4R, IL5, IL5RA, IL6, IL6R, IL6ST, IL7, IL7R, IL9, IL9R, INS, IRAK3, IRF1, IRF3, IRF4, IRF7, ISG15, ITGA2, ITGA4, ITGAE, ITGAL, ITGAM, ITGAX, ITGB1, ITGB2, ITGB3, ITK, ITLN1, IVL, IVNS1ABP, JAK2, JMJD1C, JUN, KCNJ11, KCNQ1, KDR, KIF3A, KIF7, KIT, KITLG, KLK14, KLK3, KLK4, KLK5, KLK6, KLK7, KNG1, KPNA3, KPNA5, KPNB1, KRT1, KRT10, KRT13, KRT14, KRT18, KRT19, LALBA, LAT, LBR, LCN2, LEP, LEPR, LGALS3, LIFR, LIG4, LMX1B, LORICRIN, LPO, LRBA, LRP1, LRRC32, LRRC56, LTA, LTA4H, LTB4R, LTBP1, LTC4S, LTF, LYN, LZTFL1, MAOA, MAPK1, MAPK14, MAPK3, MAPK8, MAVS, MB, MBL2, MBP, MCIDAS, MDC1, MICA, MIF, MLN, MLX, MME, MMP1, MMP12, MMP2, MMP21, MMP3, MMP8, MMP9, MMRN1, MORC3, MPLKIP, MPO, MPZ, MS4A2, MSR1, MTHFR, MTOR, MUC2, MUC4, MUC5AC, MUC5B, MUC6, MUC7, MX1, MX2, MYD88, MYH11, MYH9, MYLK, NACA, NAT2, NDFIP1, NEK9, NELFCD, NETO1, NEU1, NFE2L2, NFKB1, NFKB2, NFKBIA, NFKBIL1, NGF, NGFR, NIPAL4, NKX2-1, NLRP3, NLRX1, NME8, NOD1, NOD2, NODAL, NOS1, NOS2, NOS3, NPPA, NPPB, NPS, NPSR1, NPTN, NPY, NQO1, NR3C1, NSD1, NSUN2, NTF3, NTF4, NTRK1, NTRK3, NTS, NUP98, NXF1, ODAD1, ODAD2, ODAD3, ODAD4, OFD1, OPRL1, OPRM1, ORMDL2, ORMDL3, OXA1L, P2RX7, P2RY12, P2RY2, PABPN1, PACRG, PAF1, PAFAH1B1, PARP1, PBX2, PCDH1, PCNA, PDC, PDCD1, PDCL, PDE3B, PDE4A, PDE4D, PDGFB, PDGFRA, PDGFRB, PEDS1, PEPD, PEX14, PEX5, PF4, PGM3, PHB1, PHF11, PHYH, PI3, PIK3C2A, PIK3CD, PIK3CG, PITX2, PLA2G10, PLA2G2A, PLA2G4A, PLA2G7, PLA2R1, PLAU, PLAUR, PLCG2, PMCH, PML, POMC, PON1, POSTN, POU2F1, PPARG, PPBP, PPL, PRG2, PRKAA2, PRKCA, PRKCQ, PRKCZ, PRKG1, PRL, PRODH, PRTN3, PSIP1, PSMB8, PSMD3, PSORS1C1, PTCH1, PTER, PTGDR, PTGDR2, PTGDS, PTGER2, PTGER3, PTGER4, PTGIR, PTGS1, PTGS2, PTK7, PTPN11, PTPN22, PTPRC, PTPRD, PTX3, PYY, RAB39B, RAC1, RAC2, RAD50, RANBP2, RANBP6, RAPGEF3, RARA, RASGRP4, RBM17, RECK, REL, RETN, RGS2, RIGI, RNASE2, RNASE3, RNF113A, ROM1, RORA, RPGR, RPS27A, RREB1, RRP1B, RSAD2, RSPH1, RSPH3, RSPH4A, RSPH9, RTEL1, RTRAF, RUNX1, RUNX3, RYR2, S100A7, S100A8, S100A9, SCGB1A1, SCGB3A2, SCN4A, SCNN1A, SCP2, SDHB, SDHD, SEC24C, SELE, SELL, SELP, SELPLG, SERPINA1, SERPINA3, SERPINA6, SERPINB1, SERPINB2, SERPINB4, SERPINE1, SERPINE2, SFTPA1, SFTPA2, SFTPB, SFTPC, SFTPD, SHH, SIGLEC5, SIGLEC8, SIK3, SIX3, SLC11A1, SLC18A2, SLC22A2, SLC22A3, SLC22A4, SLC22A5, SLC24A2, SLC25A46, SLC25A6, SLC26A2, SLC26A4, SLC2A10, SLC6A11, SLC6A2, SLC6A4, SLC7A2, SLC9A1, SLPI, SMAD2, SMAD3, SMAD4, SMAD6, SMPD1, SMU1, SNCA, SOCS1, SOCS2, SOCS3, SOD1, SOD2, SP1, SPAG1, SPEF2, SPINK5, SPINK9, SPN, SPP1, SRC, SST, STAT1, STAT3, STAT4, STAT5A, STAT5B, STAT6, STAU1, STK36, STS, STX1A, STXBP1, SUFU, SULT1A3, SYK, TAC1, TACR1, TACR2, TALDO1, TAP1, TARS1, TBCK, TBX1, TBX21, TBXA2R, TBXT, TERT, TET2, TF, TFAP2A, TG, TGFA, TGFB1, TGFB2, TGFB3, TGFBR1, TGFBR2, TGFBR3, TGIF1, TGM1, TGM2, TGM3, TGM5, THBD, THPO, TIMD4, TIMP1, TLE4, TLR1, TLR10, TLR2, TLR3, TLR4, TLR5, TLR6, TLR7, TLR8, TLR9, TMEM132D, TMEM67, TMEM79, TMPO, TMPRSS2, TNF, TNFAIP3, TNFRSF10A, TNFRSF10B, TNFRSF18, TNFRSF1A, TNFRSF1B, TNFRSF4, TNFRSF8, TNFSF10, TNFSF13B, TNFSF4, TNNT1, TNXB, TP53, TPMT, TPSAB1, TPSB2, TPSD1, TPT1, TRAF3, TRAIP, TREX1, TRIM25, TRPA1, TRPV1, TSLP, TTC17, TTLL1, TTR, TXK, TXN, UBC, UFD1, USB1, USP7, VCAM1, VDAC1, VDR, VEGFA, VIP, VPS51, VTN, VWF, WAC, WAS, WDR19, WDR36, XDH, XPO1, XRCC1, XRCC4, ZBTB10, ZIC2, ZMYND10, ZPBP2
Column: Table_2.XLSX-genecard-Gene_Symbol
Caption: multi-source databases and a final list of 1,070 disease-related targets obtained after eliminating duplicates (**Supplementary Table 2**)  Click here for additional data file

Genes (98): ADCY2, ADCYAP1R1, ADRB2, ALDH2, ALOX5, AREG, ARG1, ARG2, BCL2, BGLAP, CAT, CCL11, CCL2, CCL5, CCR3, CD14, CDH17, CDHR3, CTLA4, CTNNA3, CXCL14, CYP2E1, CYSLTR1, CYSLTR2, DNAH5, DNMT1, EDN1, FOXP3, GSDMB, GSTM1, GSTP1, HLA-DPB1, HLA-DQA1, HLA-DQB1, HLA-DRB1, HLA-G, HMOX1, HNMT, HSD11B2, ICAM1, IFNL3, IKZF3, IL10, IL13, IL1B, IL1RN, IL33, IL33R, IL4, IL5, IL6, IL6R, KIF3A, KRT19, LTC4S, MMP1, MMP10, MMP9, MS4A2, MUC7, MYB, NOS2, NPSR1, NPY, NQO1, ORMDL3, PARP1, PDE4B, PDE4D, PLA2G4A, PLA2G7, PLAU, PPP2CA, PRKCA, PRKD1, PTGDR2, PTGER2, PTGIR, PTGS1, PTGS2, PYHIN1, RAD50, RNASE3, SCGB3A2, SOD1, SPRR2B, STAT4, TBX21, TBXA2R, TGFB1, TIMP3, TNC, TNF, TNIP1, TRPA1, TSLP, VEGFA, WDR36
Column: Table_2.XLSX-CTD-Gene_Symbol
Caption: multi-source databases and a final list of 1,070 disease-related targets obtained after eliminating duplicates (**Supplementary Table 2**)  Click here for additional data file

Genes (16): ADRB2, ALOX5, CCL11, CHI3L1, HLA-G, HNMT, IL13, IRAK3, MUC7, NPSR1, PLA2G7, PTGDR, PTGER2, SCGB3A2, TBX21, TNF
Column: Table_2.XLSX-OMIM-Unnamed_5
Caption: multi-source databases and a final list of 1,070 disease-related targets obtained after eliminating duplicates (**Supplementary Table 2**)  Click here for additional data file

Genes (280): ABCB1, ABCC1, ABCG2, ABL1, ACHE, ACTB, ADORA2A, ADRB2, AHR, AKR1B1, AKR1B10, AKR1C1, AKR1C2, AKR1C3, AKR1C4, AKT1, ALDH2, ALK, ALOX12, ALOX15, ALOX5, ALPI, ALPL, APP, AR, ATP5F1A, ATP5F1B, ATP5F1C, ATR, AURKB, AVPR2, AXL, BACE1, BRAF, C1R, CA1, CA12, CA13, CA14, CA2, CA3, CA4, CA5A, CA5B, CA6, CA7, CA9, CAMK2B, CBR1, CBS, CCNA2, CCR4, CD38, CDC25B, CDK1, CDK2, CDK6, CDK8, CDK9, CEBPB, CES1, CES2, CHEK1, CHRNA4, CHRNB2, CISD1, CNR2, COMT, CREB1, CSNK2A1, CSNK2A2, CSNK2B, CXCR1, CYP19A1, CYP1A1, CYP1A2, CYP1B1, CYP2C19, CYP2C8, CYP2C9, CYP2D6, CYP3A4, DAPK1, DHFR2, DNMT1, DPEP1, DPP4, DRD1, DRD2, DRD3, DRD4, DRD5, EED, EGFR, EIF3F, ELAVL1, ELAVL3, EP300, EPHX1, ERAP1, ESR1, ESR2, ESRRA, ESRRB, EZH2, F2, F3, FABP3, FFAR4, FLT3, FOS, GABRA1, GABRA2, GABRA3, GABRA4, GABRA5, GABRA6, GABRG1, GABRG2, GABRG3, GAPDHS, GFER, GLO1, GPER1, GPR35, GPR84, GRK6, GSK3B, HCK, HDAC1, HDAC6, HIBCH, HIF1A, HMGCR, HRH3, HSD17B1, HSD17B2, HSD17B3, HSP90AA1, HSPA2, HTR1A, HTR2A, HTR2B, HTR2C, HTR5A, HTR6, HTR7, IGF1R, IKBKG, JAK1, JUN, KANSL3, KCNA1, KCNA2, KCNA3, KCNA4, KCNA5, KCNA6, KCNA7, KCND3, KCNMA1, KCNN1, KCNN2, KCNN4, KDM2A, KDM4E, KDR, KLK2, LTB4R, MAOA, MAOB, MAPK14, MAPT, MCL1, MET, MGAM, MMP1, MMP12, MMP13, MMP2, MMP3, MMP9, MPG, MPO, MTNR1A, MTNR1B, MTTP, MYLK, NCOA1, NCOA2, NEK2, NEK6, NFE2L2, NFKB1, NOS2, NOX4, NQO2, NR1I2, NR3C1, NR3C2, NUAK1, OPRK1, OXER1, P4HB, PAM, PARP1, PDE10A, PDE3A, PDE3B, PDE4D, PGD, PGF, PGR, PIK3CA, PIK3CB, PIK3CG, PIK3R1, PIM1, PKN1, PLA2G1B, PLA2G2A, PLEC, PPARA, PPARD, PPARG, PRSS1, PTGES, PTGS1, PTGS2, PTK2, PTK2B, PTPN1, PTPN11, PTPN6, PTPRS, PYGL, RAD52, RUVBL2, RXRA, SERPINA6, SF3B3, SHBG, SLC22A1, SLC22A3, SLC22A6, SLC22A8, SLC25A20, SLC2A1, SLC6A2, SLC6A4, SOAT1, SOAT2, SRD5A1, ST6GAL1, STAT1, STAT3, STK17B, STS, SUZ12, TAS2R31, TBXAS1, TDP2, TERT, TLR2, TLR9, TNKS, TNKS2, TOP2A, TOP2B, TRPA1, TRPV1, TTR, TUBA4A, TUBB, TYR, UBA1, UGT3A1, VEGFA, XDH, XPO1
Column: Table_1.XLSX-Sheet1-Target_name
Caption: Detailed information about the active compounds and targets identified in MGMD is shown in **Supplementary Table 1**  Click here for additional data file

Paper: PMC8100455
